Gene lists read by software from the paper's tables and supplementary files (Rummagene). Names were converted to human gene symbols, whatever the organism studied; row order is not kept.

Genes (13): CCR6 CCR7 CD14 CD38 CD4 CD40LG CD69 CD8A CXCR3 CXCR5 FAS TNFRSF4 TNFRSF9
Column: media-1.pdf-0-Marker

Paper: PMC10871461
